Paper: PMC12589651
Gene lists read by software from the paper's tables and supplementary files (Rummagene). Names were converted to human gene symbols, whatever the organism studied; row order is not kept.

Column: 41467_2025_64747_MOESM1_ESM.pdf-11-No
Genes (6): RPS18 RPS17 RPS15 RPS16 RPS13 RPS19
